Source: Rummagene, which extracts columns of genes from supplementary tables. Genes are given as human symbols even where the study used another organism, and not in the table's order.

Genes (11): CA1, CA2, CDC25A, CYP19A1, HMGCR, PAM, PPM1B, PPP1CC, PTPN1, UGT2B7, VDR
Column: ao5c05859_si_001.pdf-4-Targets

Genes (11): ABCC1, ADORA2A, CDK6, CFTR, CSNK2A1, CYP1B1, ESR2, GSK3B, HSD17B1, SYK, TTR
Column: ao5c05859_si_001.pdf-4-Targets_1

Genes (11): AR, AURKB, CDK1, EGFR, IGF1R, KDM4E, LCK, NAE1, NOLC1, PIM1, TERT
Column: ao5c05859_si_001.pdf-4-Targets_2

Genes (11): AKT1, CA14, CAMK2B, CXCR1, CYP17A1, CYP51A1, NEK2, NEK6, NPC1L1, NR1H3, RORC
Column: ao5c05859_si_001.pdf-4-Targets_3

Genes (11): CBX3, CCND1, CTSB, CTSK, CTSL, CTSS, ECT2, FKBP1A, GRM2, PDE10A, PRKCD
Column: ao5c05859_si_001.pdf-4-Targets_4

Genes (11): BUB1B, CALM1, DNMT1, EZH2, GMFB, ODC1, PIK3CG, PRR11, TFAM, TGS1, UHRF1
Column: ao5c05859_si_001.pdf-4-Targets_5

Genes (11): CASP2, CDCA5, CHTOP, DEPDC1B, E2F8, EFTUD2, SAFB, SRSF1, SRSF10, TACC3, XPO1
Column: ao5c05859_si_001.pdf-4-Targets_6

Genes (42): ACHE, ACP1, ADAM17, ADORA1, AKR1B1, ALOX15, CCNB3, CDC25B, CDC25C, CDK5R1, CPB1, CYSLTR1, ELANE, ELAVL1, EP300, ESR1, FLT3, GRM5, HCRTR1, HCRTR2, KAT2B, KAT5, MAOA, MAP3K8, MEN1, NOX4, PRKCA, PTBP1, PTGS2, PTPN2, RXRG, SAE1, SLC2A1, STS, TBXAS1, TRPA1, TRPC3, TRPC6, TRPV1, TRPV4, UBLCP1, XDH
Column: ao5c05859_si_001.pdf-5-SIRT2

Genes (42): ABCB1, ABL1, AGTR1, AHR, AKR1B10, ALOX12, ALOX5, AMY1A, APP, ARG1, CA12, CA4, CA7, CA9, CAPN1, CCND3, CD38, CTSV, ESRRA, GLO1, GRK6, HSD17B2, KCNN4, MCM2, MMP12, MMP2, MMP7, MMP9, MTNR1A, MTNR1B, PABPC1, PARP1, PFKFB3, PTGES, PTGFR, PTPRS, SCN2A, TNKS, TNKS2, TOP1, TYR, VCP
Column: ao5c05859_si_001.pdf-5-ABCG2

Genes (42): ADORA3, ALK, AVPR2, AXL, BAD, BCHE, BCL2A1, BCL2L1, BCL2L10, BCL2L2, CA3, CA6, CCR1, CDK2, CRHR1, DAPK1, DRD4, F2, GPR35, HNRNPR, HTR2C, MAPK8, MCL1, MET, MMP13, MMP3, MPG, MPO, PDE4C, PIK3CA, PIK3R1, PKN1, PLG, PLK1, PTAFR, PTK2, PYGL, SCARB1, SLC22A12, SRC, ST6GAL1, TDO2
Column: ao5c05859_si_001.pdf-5-KDR

Genes (42): AKR1A1, AKR1C1, AKR1C2, AKR1C3, AKR1C4, BACE1, CA13, CA5A, CCT4, CES2, CHRM2, CYP2C19, DHCR7, DRD2, FAAH, FABP4, FDFT1, G6PD, GLRA1, HSD11B1, HSD11B2, KIT, NOS2, NR1H2, NR1I3, NR3C1, NUAK1, OPRD1, PLA2G1B, POLB, PPARA, PPARD, PTGER1, PTGER2, PTPN6, RORA, SERPINA6, SHH, SLC6A2, SLC6A4, SQLE, SREBF2
Column: ao5c05859_si_001.pdf-5-SHBG

Genes (42): ACE, ANLN, ATAD2, BCL2, CEP55, CES1, CNR2, CTRC, ELOVL6, EPAS1, EWSR1, FFAR1, FNTA, GABRA2, GABRB3, GABRG2, GPBAR1, HNRNPA2B1, HNRNPU, KCNA5, KDM1A, MAPK11, MAPK14, MCHR1, MCM6, MGLL, NLRP3, P2RX7, PDE5A, PGGT1B, PGR, PPARG, PREP, PTPN13, PTPRC, PTPRF, RACGAP1, ROCK2, RRM2, TAS2R31, TNFRSF1A, TSPO
Column: ao5c05859_si_001.pdf-5-CCNE1

Genes (42): ADRA2A, ADRA2C, ALDH2, ALOX5AP, APEX1, CYP1A1, DRD3, F2R, FYN, GABRA1, GRIN2B, HMMR, HRH3, IKBKB, IL2, INSR, KDM5A, KIF4A, MAOB, MAPK3, MAPT, MYLK, NMUR2, NPY5R, NQO2, NTRK2, OPRM1, PDE4D, PGF, PRKDC, PTGS1, PTPN11, RPS6KA3, SFPQ, SLC29A1, SRPK1, TACR2, TARDBP, TNF, TOP2A, UPP1, VEGFA
Column: ao5c05859_si_001.pdf-5-RBM14

Genes (42): ACACA, ACACB, ADRB1, ADRB2, AOC3, AURKA, CASR, CYP26A1, CYP26B1, F10, F2RL3, FOXN2, GNRHR, GRM1, HRH4, IDH1, INCENP, ITGA2B, ITGAV, ITGB1, JAK3, NAAA, NPY1R, NR3C2, NSD2, PLAU, PLD1, PRKCB, PRKCE, PRKCG, PRKCH, PRKCQ, PRKCZ, PYGM, QPCT, SLC5A2, SMO, SOAT1, SOAT2, TBXA2R, TGM1, TGM2
Column: ao5c05859_si_001.pdf-5-PSEN2

Genes (42): ACP3, ADORA2B, BMP1, BRCA1, CASP8, CHEK1, CHRM1, CHRM4, CHRM5, CIP2A, CSF1R, CXCR3, DHFR, F8, GPR119, HASPIN, HDAC6, HPGD, KIF14, KNG1, MME, MMP1, MMP8, PALB2, PNP, PPP2CA, PPP2R5A, PRMT3, PTGDR2, RET, RIF1, S1PR1, S1PR3, S1PR4, S1PR5, SLC2A2, SLC2A3, SLC5A1, STAT3, TAB1, TTF2, WEE1
Column: ao5c05859_si_001.pdf-6-CMA1

Genes (42): ADRB3, ATP12A, ATP1A1, AVPR1A, BACE2, CASP3, CCR5, CCT6A, CHRM3, CYP11B1, CYP11B2, EPHX2, ERBB2, FASN, FGF1, FGF2, GCGR, HDAC1, HDAC2, HDAC3, HPSE, HSP90AA1, HSPD1, HTR1A, HTR4, ITGAL, MDM2, MDM4, NPC1, PDE4A, PDE4B, PDK1, PLA2G4A, POLA1, PRF1, PTGER4, REN, SCN5A, SLC6A9, TACR1, TYMS, TYRO3
Column: ao5c05859_si_001.pdf-6-KIF2C

Genes (42): ACADM, ACLY, ACOX1, ADRA1B, ATAD5, AUH, BLM, CCNA2, CYP2B6, DECR1, DPP4, E2F7, ECE1, EHHADH, F11, F7, FOXM1, GABBR1, GABPB1, GABRB2, HADHB, HTR2B, IDO1, IL10, IL6ST, NCOA2, NKRF, NMBR, NOS3, NOX1, NOX3, NUDCD1, OPRL1, PLA2G2A, PRIM1, PRSS1, SHCBP1, SKP2, SREBF1, TACR3, TPX2, UGT1A1
Column: ao5c05859_si_001.pdf-6-GRM4

Genes (42): ADRA1A, AHSA1, BARD1, BAX, BRCA2, CASP9, CCNE2, CHRNA2, CHRNA7, CNR1, CPAP, DIO1, DRD1, ECI1, FABP1, FABP5, FEN1, GABRA3, GRIA2, GSTM1, GSTP1, HAS2, HMOX1, HTR2A, ICAM1, KCNH2, MAP2, NCF1, NCOA1, NR1I2, OLR1, PON1, PPP3CA, PSMD3, PTGIR, RELA, SELE, SLC2A4, STAT1, SULT1E1, TGFB1, VCAM1
Column: ao5c05859_si_001.pdf-6-FABP3

Genes (41): AAGAB, ADCY2, ADH1C, BIRC5, CASP7, CAT, CCNB1, CCND2, CD40LG, CDK4, CDKN1A, CFLAR, CKAP5, CTRB1, CXCL8, CYCS, CYP1A2, DKC1, EEF1E1, EIF6, FCER2, FOS, GSTM2, IFNG, IKBKG, IL4, IL6, INS, LIMK1, LIMK2, LTA4H, NFKBIA, NUF2, PCNA, RB1, RUNX1T1, SIGMAR1, SLPI, TP53, UGT1A6, XIAP
Column: ao5c05859_si_001.pdf-6-ROCK1

Genes (42): ASAH1, BRD2, BRD3, BRD4, C5AR1, CDC7, CETP, CYP2C9, CYP3A4, EPHX1, FLT1, GCK, HIF1A, HPRT1, IMPDH2, ITK, JAK1, JAK2, KCNA3, KIF11, KISS1R, MAP3K5, MAPK1, MAPK9, MGAT2, NPY2R, OXTR, PARP2, PDE6D, PDGFRB, PRKACA, PTPN22, RARA, RARB, RARG, RBP4, RXRA, SCD, SERPINE1, SLC6A15, SLC6A3, YES1
Column: ao5c05859_si_001.pdf-6-NCL

Genes (42): BDKRB1, BRAF, BRD1, BRPF1, BRPF3, CCNF, CLK1, CTCF, CXCR2, DEPDC1, DHX33, DYRK1A, E2F3, EIF2AK3, EPHB4, EXO1, FBP1, FBXO5, GABRA5, GHSR, HCK, KDM4A, KDM4B, KDM5B, KDM5C, LRRK2, LYPLA1, LYPLA2, MAP2K1, MAPKAPK2, MKNK2, MTOR, NAA15, PI4KB, PIK3CB, PIK3CD, PTGER3, RAD51, RBL1, SCN9A, TDP1, TMEM201
Column: ao5c05859_si_001.pdf-6-EDNRA

Genes (25): ALDOA, ALG5, ALPI, APC, BCL2L11, CAV1, EGF, ELK1, F3, FXYD2, G6PC1, GJA1, HSPA5, KLF7, LMNB1, MS4A2, MYC, POR, PSME3, RAF1, RIPK2, SLC5A5, SOD1, TICAM2, TRPM2
Column: ao5c05859_si_001.pdf-7-IL13

Genes (24): ADRA1D, ADRA2B, CALY, CHUK, CRP, CRYZ, CSF2, CXCL10, DRD5, E2F1, GNL3, HK2, HTR1B, HTR1D, HTR3A, KHDRBS1, NKX3-1, PFKL, RASA1, RASSF1, RUNX2, SPP1, TIGAR, VKORC1
Column: ao5c05859_si_001.pdf-7-HSF1

Genes (24): ADAM8, ALDOB, CCL2, COL1A1, DUOX2, FUT7, HSPB1, IL17A, IL17RA, IL1A, IL1B, KCNK4, MKI67, MYD88, NFE2L2, OCLN, OPRK1, PAWR, PLAT, PTEN, SCN11A, THBD, TRPM8, TRPV3
Column: ao5c05859_si_001.pdf-7-ANXA1

Genes (24): AQP1, BNIP3, CDCA8, CHEK2, CLDN4, COL3A1, CRH, CXCL11, CXCL2, DCAF5, DGUOK, DNAJA3, EOMES, FGF10, HNRNPM, IL18R1, ILF3, ITFG2, NEFL, NGFR, NQO1, TAC1, TAC4, UCN2
Column: ao5c05859_si_001.pdf-7-ACTN3

Genes (22): ABAT, ACAT1, AKR1D1, ALDH5A1, CBFA2T3, CRHR2, DHX9, GAS6, HCAR2, HDAC9, JUN, NEFH, PDE3A, PLA2G2D, PLA2G2E, SCN1A, SCN2B, SCN3A, SCN3B, SCN7A, SERBP1, SLC7A11
Column: ao5c05859_si_001.pdf-7-CDH3

Genes (18): ACADSB, CD28, CD40, CDKN2A, F2RL1, LACTB, MGAM, MLNR, NCOR1, OGDH, SCN1B, SCN4A, SCN4B, SCN8A, SLC47A1, SLCO1B3, SRD5A2, TBX21
Column: ao5c05859_si_001.pdf-7-LACTB

Genes (24): ACP3, ADA, ALB, ALDOC, CTSD, DGKA, ERBB3, FOXP3, IGF2, IGFBP3, IRF1, ITGB2, KPNA2, LGALS9, LTF, MTTP, NPEPPS, PCOLCE, PPP2CB, SEC14L2, SEC14L3, SEC14L4, SLCO1B1, TPMT
Column: ao5c05859_si_001.pdf-7-E2F2

Genes (35): ADGRB1, BAIAP2, CCN1, CDH6, CX3CR1, CXCL12, CXCR3, EDIL3, EFNA1, EGFL7, EPHB4, EPOR, F2RL1, FASLG, FGFBP1, FGFR3, IL10, MAPK3, MMP3, MPL, MTOR, NCBP2AS2, NRP1, PDGFC, PLG, S1PR1, SELENOI, SERPINF1, TIMP1, TNF, TNFRSF21, TNMD, VASH2, VCAN, VWF
Column: ao5c05859_si_001.pdf-8-Gene_name

Genes (34): AAMP, ADIPOQ, AMOTL2, ANG, APLN, APOH, BMP6, BUB1, CA9, CCND2, CD34, EMC10, GREM1, HDAC9, HRG, IL6, KIT, MET, MMP2, MMP7, MYC, OLR1, PDGFRB, PIK3CB, POSTN, PRKD2, PTGS1, RHOA, RHOJ, SARS1, SEMA3E, SPARC, TEK, TGFB2
Column: ao5c05859_si_001.pdf-8-Unnamed_0

Genes (33): ADM, AKT1, ANGPT1, ASPM, CASP3, CD36, CNMD, COL18A1, COL5A2, CSF1R, CSF3, FGFR2, FSTL1, GDF2, HPSE, IFNA1, IL2, ING4, KLK3, LEP, MDK, MMP1, MMP14, OTULIN, PDGFA, PLAU, PRG2, PRKCA, PROK1, RAF1, RASA1, SDC1, STAB1
Column: ao5c05859_si_001.pdf-8-Unnamed_1

Genes (34): ACVRL1, AGGF1, AGT, AGTR1, ANPEP, BAIAP3, CCL2, CCND1, COL15A1, CTNNB1, CXCL8, ECSCR, EDN1, EGFR, EPHB1, EPHB2, ESR1, FLT3, ITGAV, JAG2, KRAS, LRPAP1, MINAR1, PDE3B, PTK2, ROBO4, SERPINE1, SMOC2, STIL, THBS1, THBS2, TIMP3, TMIGD2, WARS1
Column: ao5c05859_si_001.pdf-8-Unnamed_2

Genes (35): APLNR, BAIAP2L2, BDNF, CCN2, CDH5, CHI3L1, CSF1, CXCL1, ECM1, ENG, EPHA1, EPHA2, EPO, ERBB2, HIPK2, HMOX1, IFNG, IGFBP3, IL17F, ITGB3, LUM, MIF, NDP, NOS2, NOS3, PDGFD, PRKD1, SEMA4A, SERPINA5, SLCO2A1, SP1, SRC, STC1, TGFB3, TNFSF12
Column: ao5c05859_si_001.pdf-8-Unnamed_3

Genes (34): ACE, ANGPT2, ANGPTL3, BAIAP2L1, CALR, CRP, CXCL10, CXCL6, ESM1, F2R, ICAM1, IGF1R, IL1A, ITGA5, JAK2, KCNJ8, LPL, MCM3, MKI67, NINJ1, NOTCH1, PDGFRA, PECAM1, PGLYRP1, PTGS2, PTN, RECK, SERPINB5, SIRT1, SRPX2, TGFB1, TGFBR1, TGFBR2, YJEFN3
Column: ao5c05859_si_001.pdf-8-Unnamed_4

Genes (32): ANGPT4, APP, CHRDL1, COL4A1, COL4A3, CXCR2, EFNB2, EGLN1, ETS1, F2, FLT4, HBEGF, HSPG2, IL18, IL1RN, KDR, METAP2, MMRN2, PRSS23, PTPN11, RPS6KB1, SETD2, STAT3, TIE1, TNFSF15, UNC5B, VASH1, VAV2, VEGFA, VEGFC, XBP1, ZWILCH
Column: ao5c05859_si_001.pdf-8-Unnamed_5

Genes (33): ADGRA2, ADGRB3, ARNT, BCL2, CXCR4, EMP2, HIF1A, IGF1, IL17A, IL1B, ITGB1BP1, JAG1, JMJD8, JUN, KRIT1, MAPK1, MEOX2, MYDGF, NRP2, PF4, PIK3CA, PLCG1, PLXND1, PPARG, PTEN, S100A4, SMAD1, SMAD4, TP53, TYMP, VEGFD, VHL, ZC3H12A
Column: ao5c05859_si_001.pdf-8-Unnamed_6

Genes (35): ADGRB2, AIMP1, ANGPTL4, BMP4, BSG, CASP8, CAV1, CIB1, COL3A1, COL4A2, DCN, DLL4, F3, FGF1, FGF2, FN1, FZD4, HFE, HGF, ITGB1, JAM3, MAGI1, MAPK8, MSX1, PDGFB, PLAUR, PON1, PTK2B, RNF213, ROCK1, RTN4, TGFA, THBD, TNC, VCAM1
Column: ao5c05859_si_001.pdf-8-Unnamed_7

Genes (31): AKT2, AKT3, BIRC5, CD248, CD44, EGF, EPAS1, EZH2, FGFR1, FLT1, ID1, ISM1, LRP5, MAPK14, MCAM, MMP13, MMP9, NFKB1, PCNA, PDCD10, PGF, PIK3CG, RAC1, SHC1, SOD2, SPP1, TIMP2, VAV3, VEGFB, VTN, XRN2
Column: ao5c05859_si_001.pdf-8-Unnamed_8

Genes (27): AHR, AKR1B1, ALOX12, ANGPTL7, BAX, CDK2, COL5A1, COL7A1, CSPG4, EDNRA, FGF4, HIF3A, IL32, IL4, LOX, LOXL2, MAPK7, NES, NTN1, NTN4, OR10J5, PF4V1, PRKCB, SELE, SHB, SOX17, TNFSF11
Column: ao5c05859_si_001.pdf-9-MIS18BP1

Genes (26): ACE2, CAPN6, CXCL5, DLL1, DNMT1, EIF4E, FUT1, KLF2, KLHL20, MGMT, MTA1, MTDH, NF1, NOTCH3, NR2F2, NRARP, PARVA, PIK3R1, PPARA, RCAN2, RELA, SEMA3A, THSD7A, TNFSF10, VCL, YARS1
Column: ao5c05859_si_001.pdf-9-FGFR4

Genes (27): ACKR3, AFP, AGER, AMOT, ANXA2, BMP7, BMPR1A, BMPR2, CDC42, COL8A1, CYBB, IGF2, KLF4, MXRA8, NEO1, NOTCH2, NOX4, PLXDC1, PPP1R16B, PROX1, PTTG1, RARRES2, REN, RUNX2, SH2D2A, SIRT2, TET2
Column: ao5c05859_si_001.pdf-9-GIT1

Genes (29): AGTR2, AZU1, CRBN, CRIPTO, CTSB, CX3CL1, DKK1, E2F7, FGF7, FZD5, GRP, ID4, IL13, ILK, ITGA2, KNG1, MGAT5, NAMPT, NGF, NTRK1, NUS1, PDCD6, PGK1, PIK3R6, ROBO1, SEMA5A, SEMA6A, WNT5A, YAP1
Column: ao5c05859_si_001.pdf-9-BCL2L1

Genes (29): ARHGAP24, BMPER, BMX, CDH13, CSF2, CXCL11, CYP1B1, DAB2IP, FOXM1, GATA2, HRAS, HTATIP2, HYAL1, IGFBP1, IL6R, ITGB2, LEPR, PFKFB3, PIK3C2A, PPARD, PROKR2, RRAS, SELP, SMAD3, SPHK1, STAT1, SYK, SYNJ2BP, VIM
Column: ao5c05859_si_001.pdf-9-TWIST1

Genes (31): ADGRL4, ANXA5, APELA, AQP1, BCAS3, CCL5, CD160, CD40LG, CDKN1B, CFH, COL4A6, CYLD, ELAVL1, ENPP2, FOS, HLA-G, LRG1, NFE2L2, OSM, PIGF, PLXNB1, PROK2, PROKR1, PTPRB, PXDN, RUNX1, SH2B3, SLC2A1, SMAD2, SST, TERT
Column: ao5c05859_si_001.pdf-9-EP300

Genes (29): ADGRG1, CCNH, CDK5, CDKN1A, COL1A1, CREB1, CXCL17, EFEMP1, ERG, GJA1, HDAC5, HDAC7, HMGA2, IFNA2, IL24, LGALS3, LMO2, MACC1, MMP12, NR4A1, PXN, RAMP2, RSPO3, SEMA3F, SHH, SLIT2, STAB2, TXNIP, WT1
Column: ao5c05859_si_001.pdf-9-BRAF

Genes (31): ABL1, CALCRL, CBL, CCN3, CDH1, CDKN3, CHORDC1, COL1A2, CXCL9, CYP2C9, EGR1, EPHB3, F11R, FAP, FMNL3, FOXO1, INS, INSL6, ITGA6, MAP2K5, MFGE8, MST1R, NRAS, PDPN, PTK7, SCG3, SEMA4D, SOCS3, THBS4, TNN, UQCRB
Column: ao5c05859_si_001.pdf-9-PTX3

Genes (26): ALB, ALOX5, BMP10, CLEC14A, CPQ, CREBBP, E2F8, FOXP1, GHRL, GLI1, HIF1AN, ID3, IFNB1, IL15, ITGB5, JAK1, MDM2, MMP19, PARP1, PLPP3, PRL, RNF31, S1PR3, SOX18, SRF, TGIF1
Column: ao5c05859_si_001.pdf-9-NDRG1

Genes (24): ACTB, AR, BMP2, CD40, CLIC4, FOXO3, HIPK1, HSPB6, HTRA1, IRS1, LGALS1, LGALS9, MED28, NAXE, PGR, PKM, PTPN14, RCAN1, SCUBE2, SCUBE3, STAT5A, TBXA2R, TGM2, TLN1
Column: ao5c05859_si_001.pdf-9-HMGB1

Genes (27): ACVR2A, ADAM12, ADAMTS8, AIF1, CASP9, CCM2, COL4A5, CXCL2, EPHA3, EREG, HSPB1, IL20, KLF5, LAMB1, LYVE1, MMP10, NCAM1, NTRK2, PDE4A, RHO, S100A1, SDC2, SPRY1, TLR2, TNFAIP2, TRAF6, TSPAN12
Column: ao5c05859_si_001.pdf-10-AXL

Genes (21): BCAR1, CCL3, CCR3, COL2A1, CTSD, CTSL, ELANE, FURIN, GTF2I, LAMA5, MAGI2, PPIG, PRKAA2, PTGIS, RBX1, RHOB, SP100, SUCNR1, TLR9, VEZF1, YBX1
Column: ao5c05859_si_001.pdf-10-RBCK1

Genes (28): ANXA1, BACH1, BECN1, CCR1, CD4, CD47, COL6A1, COL6A2, COL6A3, CYP2C19, DICER1, HEY1, HMGCR, IFI27, LIF, MIA3, NDRG4, NRXN3, NUCLEOLIN, PDPK1, PIM1, PRKCD, SFRP2, SPON1, SRPK1, STUB1, UBC, ZEB1
Column: ao5c05859_si_001.pdf-10-RET

Genes (27): ADAM17, ALK, APOLD1, ATP2B4, ATP7A, BDKRB2, BRCC3, CAPN2, CCL11, CDK4, CHUK, COL11A1, CYP3A4, EFNA3, EPHA4, FOXC2, GSK3B, NGFR, NUDT6, RACK1, ROCK2, STAT5B, SULF1, TNNI2, TTR, UGT1A1, WNT7A
Column: ao5c05859_si_001.pdf-10-ID2

Genes (23): APEX1, BTG1, CD38, CMA1, ESR2, GAB1, GRN, HAND2, IL5, LAMA4, NFKBIA, NOX1, NRG1, PRKAA1, PROCR, S100A13, SDC4, SOD1, SPRED1, SPRY2, TFPI2, TGFBR3, YY1
Column: ao5c05859_si_001.pdf-10-PAK1

Genes (26): B2M, COX5A, DPP4, E2F1, EDN2, FBLN1, FKBPL, GPNMB, HK2, IQGAP1, KITLG, LCN2, MAPK9, MMP8, MUC1, NPR1, PIK3CD, PLXDC2, PTAFR, PTPN6, SCG2, SDCBP, STS, TJP1, TMEM33, TP73
Column: ao5c05859_si_001.pdf-10-MIR495

Genes (29): ACVR1, CCBE1, CCDC134, CCL21, CCNA2, CD24, CDK6, CEMIP2, CXCR1, ETS2, FBXW7, FGF18, HPSE2, HSPA5, ING1, LEF1, LTA, MAP2K1, MAP3K5, MAPK10, MCL1, NFATC2, PDCL3, RASIP1, RHOD, SEMA3B, SFRP1, TEAD4, WNT7B
Column: ao5c05859_si_001.pdf-10-DDAH1

Genes (26): ATF2, CREB3L1, EDNRB, EFNB1, ELN, FAS, GPR4, HOXD3, ITGA1, ITGA3, KRT18, NR3C1, NRXN1, PKNOX1, PLAT, PLXNC1, RAP1A, RNH1, RUNX3, STK11, TBXAS1, TFAP2A, TLR3, TRAF2, TUG1, ZNF304
Column: ao5c05859_si_001.pdf-10-NME1

Genes (24): ADAM9, AGO2, AMOTL1, C1GALT1, CCL24, CD274, CDH2, CGA, FIBP, FOXJ2, GLUL, GNA13, HDAC1, HHEX, HOXB13, IL12A, IL2RA, IL3, MCTS1, MPO, PML, SHARPIN, STIM1, TSHR
Column: ao5c05859_si_001.pdf-10-PPARGC1_A

Genes (23): ACTC1, ADTRP, CAMP, CASP7, COL4A4, FBLN5, FGF6, HOXA5, IL33, IL37, ITGB8, JUP, LAMA2, NOX5, OPTC, RHOC, TAC1, TFCP2, TGFBI, TKT, TLR4, TXN, WARS2
Column: ao5c05859_si_001.pdf-10-PRKX

Genes (28): ADAM10, ARHGEF4, ARL6IP5, CCN6, CD163, CD82, CHGA, CITED4, DUSP1, ENPEP, H2AX, HDAC2, ITGA4, LAMC2, MELTF, NDRG3, PI4KA, PLXNA1, POFUT1, PRNP, PSMD4, PTPN3, RGCC, S100A7, SHROOM2, SPATA13, TACR1, TRAF3
Column: ao5c05859_si_001.pdf-11-SLC2A3

Genes (27): ABCB1, AGK, AGO1, CARD10, CCR10, CD151, CEBPB, CHRNA7, CPB2, CRIM1, CTNND1, CXCL14, DDB1, DNMT3A, ETV6, GAL, KLK14, PAX6, PI4KB, RETN, RNGTT, SLC16A1, SOAT1, TNNI1, UTS2, VLDLR, XIAP
Column: ao5c05859_si_001.pdf-11-PTGER2

Genes (26): APOA1, APOE, BIRC2, CDK1, CNR2, CSNK2A1, CTTN, EMILIN2, ERBB3, FILIP1L, FKBP5, GAB2, GAS6, GFAP, GPR15, HSPA4, LDHA, PLN, PTGER4, RARA, RASGRP1, RBPJ, S1PR2, SGK1, SOX2, TARS1
Column: ao5c05859_si_001.pdf-11-THPO

Genes (27): ALKBH8, ATP5IF1, BIRC3, CALCA, CCR4, CCR6, CD276, COL8A2, CXCL16, FZD10, GATA4, ITGAX, KLF6, LTB4R2, METAP1, MMP15, MSN, MYCN, NOL7, PANK2, PAX2, PTGES, RAPGEF2, SPHK2, TMSB4X, TOP1, VDR
Column: ao5c05859_si_001.pdf-11-NRCAM

Genes (28): ADAMTS13, ARMS2, C3, CCL20, CCL23, CHRDL2, EGR3, FGF9, FOXA1, HECW2, HGS, IDH1, IL11, IL6ST, ITGB4, KDM5A, MYB, NPTX1, PDK1, PITRM1, PLA2G3, PTPRM, ROBO3, SOCS6, TF, TMEM100, TMEM215, TNFRSF1A
Column: ao5c05859_si_001.pdf-11-CLDN5

Genes (24): ADGRE5, ATF4, BGLAP, COL11A2, CP, CTNNA1, EFNB3, ETV1, EZR, F8, FOLH1, GATA6, HMGA1, IGF2BP3, IGFBP2, IKBKG, IKZF1, LAMC1, NODAL, PLEKHG5, RNASE1, RRM2, USP20, WIF1
Column: ao5c05859_si_001.pdf-11-MIR19B1

Genes (24): ADGRA3, ANTXR1, BDKRB1, CCNB1, CCR5, CRYAA, ESRRA, F5, FABP4, FPR1, H4C16, HADHA, INHBA, JUNB, KAT2B, LPAR1, NDRG2, PSEN1, PTP4A3, RAB13, RLN2, SIK2, SPON2, SSTR2
Column: ao5c05859_si_001.pdf-11-MIR939

Genes (24): ALOX15, CCL4, CMKLR1, CUL4A, ELK3, GH1, HMMR, HSP90B1, IGFBP4, IGFBP7, INSR, ITGA2B, KISS1, MEN1, NECTIN4, NPY, PENK, PROM1, PROS1, RB1, SH3BP1, SMAD6, TRAF1, WNT2
Column: ao5c05859_si_001.pdf-11-PKD2

Genes (24): ADM2, BCL2L11, BMP1, CCR7, CD19, CYBA, EGFL6, ERN1, FGF10, FLNA, GDF15, HDAC6, HDGF, HOXB9, IL12B, ILF3, LAMB2, MAP3K3, PIK3R2, PKD1, RAP1B, REM1, SELL, TBK1
Column: ao5c05859_si_001.pdf-11-ERAP1

Genes (22): ABCG2, ADAM8, AGR2, CXCL13, CYCS, F10, GATA1, HRH1, IGFBP5, IKBKB, IL7, JAM2, MERTK, MYH9, NOS1, NR1H2, OS9, PRCP, PRKCZ, TP63, TRPC6, TSPO
Column: ao5c05859_si_001.pdf-11-MIR329-_1

Genes (25): ACP1, ADGRE2, ADRB2, ATP5F1B, CCKBR, CCL28, CDC25C, CDCP1, CDK11B, COL12A1, DMBT1, FGF16, GJB1, IFNAR1, MAX, NCOA1, OTX1, PLA2G2A, PPP1R1B, RIOX2, S100A16, SERPINA3, SLIT3, TACR3, TPI1
Column: ao5c05859_si_001.pdf-12-ACVR2B

Genes (24): CUL3, DEFA3, DEK, EBI3, EFNA4, FGF3, FOXO4, FUT2, GHSR, HAS1, HSPA1A, NAA15, OPA1, PARP9, PIK3C3, PPP2CA, PRDX5, PRKAB1, PRKDC, RGS5, SOX7, TPX2, TSC1, VANGL1
Column: ao5c05859_si_001.pdf-12-CCL19

Genes (23): ALKBH5, ATOX1, CASP5, CTH, CXCR5, EHD1, EPN2, ETV7, FAM3A, GRB7, HOXA3, HYOU1, IL9, LDHB, MEIS1, POMC, RIGI, RPS15A, ST8SIA1, SYNGAP1, TRIM2, UBE2D1, YES1
Column: ao5c05859_si_001.pdf-12-GJA5

Genes (24): ABCC6, AFDN, CBX4, CCND3, CREBRF, CRH, DAB2, EIF4A3, ETV5, GMPS, GNAS, HAND1, HES1, HTN1, IL13RA2, MSI1, ODC1, PLCE1, PREX1, RNASE4, SCARB1, STAT4, SULF2, SUMO1
Column: ao5c05859_si_001.pdf-12-SAT1

Genes (21): AKAP12, CCL17, CNTN2, EDN3, EPX, FGB, HAS3, IGFBP6, LOXL1, NLRC5, NRG4, NUP107, PRDX1, RETNLB, RHBDF1, SIRT6, SOHLH2, SP3, TARBP2, TNFAIP3, YWHAH
Column: ao5c05859_si_001.pdf-12-GADD45A

Genes (25): ACACA, ARID1A, BCR, C3AR1, CNPY2, COL13A1, DEFA1, DLX4, EIF2AK4, F12, FFAR4, GHR, GRK1, LAMA1, MMP24, QPCT, S100A10, SCUBE1, SLC2A4, TACSTD2, TP53BP1, TRPV1, XRCC5, ZNF322, ZNF609
Column: ao5c05859_si_001.pdf-12-MIR30E

Genes (25): ACHE, BGN, BPI, CALD1, CCL22, CCNE1, CHAT, CLEC3B, CPEB4, EBAG9, ETV4, F9, FBXW11, HAX1, ITFG1, KLK4, MOV10, MYOD1, NFYA, PEG3, PPP3CA, SMAD9, TCF7, ZAP70, ZFP36
Column: ao5c05859_si_001.pdf-12-FCGR3A

Genes (26): ADORA1, AEBP1, ANXA2R, C5, CPEB1, DAG1, FOSL2, GP1BA, JMJD6, KRT15, LGR5, MAPK12, METTL3, NIN, PLEK, PRKCG, PROC, RAB5A, RC3H2, RNF43, SNAI2, SQSTM1, TARDBP, TNFRSF9, UBE2D3, ZYX
Column: ao5c05859_si_001.pdf-12-ATF3

Genes (24): ANO1, BHLHE41, CDK8, CELSR1, CKAP4, CUL2, FUNDC1, GAA, GCG, LAMA3, MAP3K7, MECP2, NPR3, OCLN, PBLD, PTH, PTK6, SAA1, TBX1, TBX4, TNFAIP1, TRPM7, TYR, WNK1
Column: ao5c05859_si_001.pdf-12-HAS2

Genes (23): AQP5, ARRB2, ASAP1, CALCR, E2F2, EEF2K, EIF6, FASN, FUS, HAPLN1, ISL1, JUND, KLF12, LAP3, MAT2A, MMP11, PABPC1, PDHA1, POLR1C, PTGFR, RAP2B, RPTOR, WFDC1
Column: ao5c05859_si_001.pdf-12-TSGA10

Genes (21): CSNK2A2, EHD4, FBLN2, FERMT2, GLI3, IL19, MBP, MLXIPL, MYO10, NAB2, NUPR1, POLR1H, PRKD3, PSMB8, PTMA, PTPRD, TBX3, TMPRSS6, TRPC3, UBE2O, ZBTB16
Column: ao5c05859_si_001.pdf-13-CDC34

Genes (23): BMAL1, CDH11, CYP2C8, DSC2, HNF4G, IL2RB, LTBP4, MGAT5B, P3H2, PAX8, PCP4, PDZK1, PSENEN, RAB11A, RBMS3, RCAN3, ROBO2, SND1, STK4, TERF2, USP1, USP22, VCX2
Column: ao5c05859_si_001.pdf-13-EYA1

Genes (20): ACKR2, CCDC34, CDCA7, CEBPD, CLTC, CORO1C, CSNK1D, HMGCS2, HSD11B1, PAK2, PAPSS1, PTS, RPS24, S100A14, SCP2, SMPX, SPI1, SSTR3, TINAGL1, USP14
Column: ao5c05859_si_001.pdf-13-HTR4

Genes (20): ADCY6, ADCYAP1, ADD1, ALDH2, CADM2, CCL26, CDH12, CREG1, GLCE, GNAI1, IL22, IL25, ITGB6, MAGEC2, PIK3C2G, PKLR, RBBP4, SPTBN1, STX6, TANK
Column: ao5c05859_si_001.pdf-13-SETD7

Genes (23): ACY1, CADM1, CAMK2G, CDC16, CPAP, DUSP2, ENTPD1, GOLPH3, GUCY1A1, INHA, ITGAL, KDM2B, LETM1, MBNL1, MEF2B, NCSTN, SALL1, SCEL, SLC31A1, WNT11, WTAP, WWOX, ZEB2
Column: ao5c05859_si_001.pdf-13-SLC8A1

Genes (22): AKIRIN2, BMP3, CAMKK2, CENPU, CYP27B1, DHH, DKK4, EIF3I, FGL1, LATS1, MPST, MYCT1, MYL9, MYLK, NPNT, NRN1, NSD2, PHB1, PTPN12, TG, TRAF4, XPC
Column: ao5c05859_si_001.pdf-13-TFE3

Genes (23): CDC25A, CDH4, CKS1B, CSTA, DNAJA3, EFEMP2, GNAI3, IL36A, ISG20, MAGED1, MIA, NFIB, PI4K2A, PIK3C2B, PITX1, PPIB, PTPRJ, REST, SLC16A4, SRSF10, TGIF2, TXNRD1, ZG16B
Column: ao5c05859_si_001.pdf-13-CEACA_M5

Genes (23): ADAMTS18, AGRN, ATP7B, CDCA5, CMTM3, CTSH, DAO, DEPTOR, ECT2, EPCAM, FBXO22, HCK, LGALS2, LIMK2, MBD2, NMBR, NOD1, PTPRK, SLC8A2, SPINT2, TSLP, UTP14A, VDAC1
Column: ao5c05859_si_001.pdf-13-CTBP2

Genes (22): C1D, CACNB2, CFP, CTF1, DAAM1, DEPDC1B, GLI2, GPLD1, GSTP1, LIN28B, LIN7A, LTB4R, NCOA3, NUMB, PACSIN2, PARK7, PHF20L1, RBBP7, SIAH1, ST3GAL4, SVIL, TAC4
Column: ao5c05859_si_001.pdf-13-FGFRL1

Genes (18): CDH19, DCBLD2, DHX9, DOT1L, EPRS1, EYA4, HS6ST1, IFITM1, LY96, MAP3K1, MBD3, MYBL1, PPM1D, PRTN3, RGMA, RNPEP, TIA1, TRIB3
Column: ao5c05859_si_001.pdf-13-ICAM3

Genes (19): BCLAF1, CAPN5, CHD3, EIF5A2, KCP, KRT1, NAT2, NFE2, NLRX1, NPC1, NT5DC2, NUMBL, RIN2, SEPTIN2, SIX1, SMURF1, SNRK, TAB2, TRIM56
Column: ao5c05859_si_001.pdf-14-TOP3A

Genes (20): ARSA, BCL6B, CMTM4, CNDP1, DYSF, GAPDH, HOXD10, INPP4B, KIF13B, OR2AG1, PCDH1, RAB9A, RS1, SAP18, SERBP1, SOX6, TRIM72, TRPV6, VIPR1, YWHAZ
Column: ao5c05859_si_001.pdf-14-UNC5C

Genes (18): AGTRAP, C5AR1, CRIP2, CYP2B6, EXT2, KRT20, LGALS4, LPXN, MAP4K2, MCM6, NPAS4, PCGF2, SMN1, TM4SF1, U2AF1, VPS45, ZFP91, ZPLD1
Column: ao5c05859_si_001.pdf-14-ARFGEF1

Genes (21): ADAR, CAPN13, CCNA1, DUSP19, FERMT3, FZD8, HLA-B, IFI16, MIIP, MORC2, MPDZ, ODAPH, ORM2, PCDH10, PCDH17, PFN2, REM2, SACK1H, SOX11, USP12, YME1L1
Column: ao5c05859_si_001.pdf-14-ARFGEF2

Genes (22): ART1, ATP13A3, CBLN2, CCL27, CCS, CHST3, CLIP1, ECRG4, HSPA2, INTS4, MCRS1, MED1, MYOC, NKX2-8, PEX2, PINX1, PIWIL1, PKN3, S100A12, SULT1C4, TCIM, ZMYND8
Column: ao5c05859_si_001.pdf-14-FLG

Genes (21): AMIGO2, ATAD5, ATG14, CCL14, CLDN11, CTSG, IL21, KCNK3, LTO1, MAP6D1, MPIG6B, NAGLU, ONECUT2, PATJ, PLCD3, PLXNB3, PPP1R13L, RGS16, SEMA4C, SGK3, SPG7
Column: ao5c05859_si_001.pdf-14-FUT3

Genes (18): ACP5, BCAR3, CNOT2, CREB3L4, CYP4B1, DIRAS3, H2AC18, IL7R, MYOF, PAQR3, PLEK2, PRSS21, SAFB, SASH1, SLX4, SMG1, SMU1, SUFU
Column: ao5c05859_si_001.pdf-14-KDM2A

Genes (21): ADAMTS15, CA2, CDC50A, DDR2, EFHD1, FCGR3B, GFUS, KDM7A, KRABD4, MID1, MYH2, PALB2, PCDH12, PLSCR2, PPIL4, RAB5C, SCARF1, SEPTIN7, SETBP1, SORD, STARD13
Column: ao5c05859_si_001.pdf-14-MTA2

Genes (21): ARC, AZIN1, BTG2, ENPP1, ING3, LARP6, MTA3, NONO, PRSS12, RNASET2, RPL13, SEPTIN6, SF3B1, SLURP1, SRSF2, SZRD1, TFAP4, UBP1, XRCC1, ZFPM1, ZNF667
Column: ao5c05859_si_001.pdf-14-OGN

Genes (18): ACR, ASXL1, CTSV, FOLR3, FOXN2, GSTT2B, HPGDS, KCNN1, MCU, MYBL2, PBX3, PMS2, PPP2CB, PRND, PYY, RHOQ, RLN1, YARS2
Column: ao5c05859_si_001.pdf-14-RARRES_1

Genes (24): ADRA2B, ATP1B3, COL9A3, COXFA4L2, DHX32, EHMT2, ELOB, FLII, GRK4, GRM1, HAPLN2, IMPG2, MAP3K12, MEGF6, MYOCD, PAPPA2, PCK1, PITX3, RIPOR2, SCAMP1, SDC3, SPOCK3, VSTM4, ZMPSTE24
Column: ao5c05859_si_001.pdf-15-TUSC2

Genes (20): APOB, CLDN10, EMP1, FABP1, FREM1, GARS1, GLG1, ITIH4, KCNH2, LAMB4, MAPK13, MEPE, MVP, PAWR, SIDT2, SLC27A4, SNTB1, SNTG2, SPN, SRPK2
Column: ao5c05859_si_001.pdf-15-SUSD6

Genes (22): APOD, C1QA, COL5A3, DAPK1, DNAH8, GDE1, HBA1, HSPA8, IKZF2, KDM3A, NDN, NFAT5, SERPINB2, SGCB, SMC3, SNX9, SPOCK2, TIMD4, TNIK, TNS4, VARS1, ZFAT
Column: ao5c05859_si_001.pdf-15-FOXR2

Genes (24): APOL3, ARG1, ARNT2, ATG16L1, COL19A1, COL24A1, DNAJA4, EIF3E, FBXO42, FNDC1, GLS, HABP2, HSF1, KLK12, LAMC3, LILRB2, MAP2K4, MKKS, MVD, R3HDM1, RPS14, TPPP, WASF2, ZMIZ1
Column: ao5c05859_si_001.pdf-15-SNHG11

Genes (24): ADAMTS3, ADCY10, ATP2B1, BATF2, CBX5, COL17A1, COL20A1, DOCK1, EPHX2, EPYC, FABP6, FBN2, FCRL6, G6PD, HILPDA, HPX, IER2, IL1R2, IMPDH1, LRRC7, NMB, SEMA3G, SPINK5, THRB
Column: ao5c05859_si_001.pdf-15-MIR128-2

Genes (27): ADNP, BPIFB4, CCL1, CDKN2B, CEBPZ, COL21A1, CPA6, DUSP6, EWSR1, FABP7, FUT5, FUT6, GRIN2D, GZMB, LEFTY2, MAGI3, NDNF, NPY4R, PRG4, PSMC4, RGS2, SLC29A1, SLC4A4, SMPD1, SNTB2, STC2, ZKSCAN7
Column: ao5c05859_si_001.pdf-15-PPIAL4E

Genes (25): CHRM1, COL23A1, COL27A1, COL9A2, CORT, DDX18, DROSHA, FBN3, GABPB1, GCA, GLUD1, HARS1, MITF, MYD88, NAE1, NFYB, NIBAN2, PDSS2, POU4F1, PTGDS, RFC3, RTN4R, SARAF, SSTR1, TRADD
Column: ao5c05859_si_001.pdf-15-EWSAT1

Genes (26): CAT, COL25A1, CSF2RB, DES, GIP, HAPLN3, HTR1F, IDH3A, IKZF3, IL10RA, IL12RB1, NCAN, NCOR2, OXA1L, PAIP1, PCDH8, PRR11, RCN2, RGS19, RPSA, SIRPA, SLC12A6, SLC39A12, SPOCK1, STMN1, ZFYVE9
Column: ao5c05859_si_001.pdf-15-MIR345

Genes (24): ABCC8, C9, CARS1, CEPT1, COL14A1, ECM2, FH, FREM2, G6PC1, GATA3, GPC3, HAPLN4, KCNH1, LILRB4, LVRN, NFATC3, OPRL1, OVOL2, PLXNA4, PRPH2, RGS3, SMYD1, SNTA1, TRIM25
Column: ao5c05859_si_001.pdf-15-LINC0016_1

Genes (24): ARPC3, CDC6, COL9A1, CSN1S1, EPGN, FRAS1, FSCN1, GALR1, H1-0, HDAC10, IMPG1, KMT2A, LOXL4, LRRC4, NCOA4, PDCD1, PDZD2, RECQL4, RPL29, TAC3, TIAM1, TNIP2, USP39, VAV1
Column: ao5c05859_si_001.pdf-15-MIR128-_1

Genes (32): ACAD10, BCL6, BOK, C6, CFTR, CMIP, CRIPT, CTBP1, EGLN2, EIF2S1, ELF5, F2RL3, FCGRT, FIP1L1, FMO1, FRAT1, GRIN2B, IL27RA, IRAK3, MAF, NEFH, NOVA2, OSMR, PNO1, PTPRT, RAMP3, S100A6, SMPD3, SPRY4, STING1, TLR8, TUBA1A
Column: ao5c05859_si_001.pdf-16-PRDM1

Paper: PMC12423794 (part 1 of 2)
